Paper: PMC12771867
Source: Rummagene, which extracts columns of genes from supplementary tables. Genes are given as human symbols even where the study used another organism, and not in the table's order.

Column: 12870_2025_Article_7662.nxml-Table_3-Var; 12870_2025_Article_7662.nxml-Table_5-Var; 12870_2025_Article_7662.nxml-Table_7-Var
Genes (6): BAG6 C6orf47 CLIC1 GPANK1 MSH5 PRB3
